Paper: PMC11109984
Gene lists read by software from the paper's tables and supplementary files (Rummagene). Names were converted to human gene symbols, whatever the organism studied; row order is not kept.

Column: gkae156_supplemental_file.pdf-9-Gene_symbol
Genes (12): ERCC5 BRCA1 BRCA2 RNF168 RAD52 ATM LIG4 ATG4B MAP1LC3C MAP1LC3A UIMC1 PARP1
